Paper: PMC3278379
Gene lists read by software from the paper's tables and supplementary files (Rummagene). Names were converted to human gene symbols, whatever the organism studied; row order is not kept.

Column: 1471-2164-13-31-S2.XLS-SupplementalTable2_914orthologu-Symbol
Caption: and protein sequences to identify the best human match (see Figure 1). Additionally, these **2**  Additional file 2Sequences and other information on orthologous sequences from the dog, human and mouse. This table contains the 914 orthologous sequences (844 known and 70 novel) and the corresponding ensembl gene, transcript and protein identifiers for the dog, human and mouse orthologs. Status (known denotes sequences that map to public feline sequences and novel denotes sequences with no identity to public feline sequences). Symbol (gene symbol). Title (gene title). Sequence Identifier (unique identifier for each non-redundant feline sequence). Cat Gene Id (cat ensembl gene identifier for sequences designated as known). Cat Transcript Id (cat ensembl transcript identifier for sequences designated as known). Cat Protein Id (cat ensembl protein identifier for subset of sequences designated as known). Dog Gene Id (ensembl gene identifier of dog ortholog). Dog Transcript Id (ensembl transcript identifier of dog ortholog). Dog Protein Id (ensembl protein identifier of dog ortholog). Human Gene Id (ensembl gene identifier of human ortholog). Human Transcript Id (ensembl transcript identifier of human ortholog). Human Protein Id (ensembl protein identifier of human ortholog). Mouse Gene Id (ensembl gene identifier of mouse ortholog). Mouse Transcript Id (ensembl transcript identifier of mouse ortholog). Mouse Protein Id (ensembl protein identifier of mouse ortholog)  Click here for file
Genes (800): ABHD12, ABHD14B, ABHD17A, ACADS, ACADSB, ACTG2, ACTR3, ADAT2, ADH5, AEBP1, AFAP1L1, AIFM2, ALDOA, ALDOC, ALKBH1, ANKRD1, ANPEP, ANXA13, ANXA8L1, AP3S1, APH1A, APOD, AQP1, ARF3, ARFIP2, ARHGDIB, ARHGEF3, ARIH2, ARL2BP, ARPC5, ARPP19, ASB9, ATF1, ATF3, ATG4B, ATG5, ATP5IF1, ATP6V0C, ATP6V1D, ATRAID, AUH, AURKAIP1, AVPR1A, B3GALNT2, B4GALT3, B4GALT4, BAG2, BANF1, BATF3, BCAP31, BCAT1, BCAT2, BCDIN3D, BCL7B, BCS1L, BECN1, BET1L, BIN3, BLOC1S1, BLVRA, BMP4, BOD1, BOLA1, BORCS5, BPGM, BRF2, BROX, BUD23, BUD31, C14orf119, C15orf40, C18orf32, C2, C9, CA3, CABP2, CACNB3, CALB1, CAMKV, CAPNS1, CAPZA1, CAPZB, CASP9, CASQ2, CAV3, CAVIN1, CCDC32, CCDC47, CCDC59, CCDC90B, CCN1, CCNA1, CCNG2, CCNH, CCNI, CCNQ, CCNY, CCPG1, CCS, CD81, CDC34, CDC42SE1, CDKN1A, CDKN2D, CEP20, CEPT1, CETN2, CFAP20, CFAP300, CHAC2, CHCHD10, CHMP2A, CHMP5, CHRDL1, CHST10, CIAO2A, CIAO2B, CIRBP, CKM, CLDN19, CLDND1, CLIC1, CLIP3, CLN8, CLTA, CMC2, CMKLR1, CNDP2, CNPY2, CNPY3, COMT, COPS6, COPS7A, COPS7B, COPZ1, COQ3, COQ4, COQ5, COX6C, COXFA4, CPNE5, CPOX, CPTP, CRAT, CRIP2, CRYAB, CSRP1, CSRP3, CTSL, CTSZ, CUL4A, CUTA, CXADR, CXCR6, CXXC5, CYB5A, CYB5B, CYB5R1, CYGB, CYP1A1, CYRIB, D2HGDH, DAD1, DBI, DBNL, DCAKD, DCPH1, DCPS, DCTN3, DCTN5, DCUN1D4, DCXR, DDA1, DHCR24, DHH, DHPS, DIABLO, DNAJA4, DNAJB6, DNAJC7, DOK5, DR1, DRG2, DUSP26, DYNC1LI1, DYNLL1, DYNLRB1, EDF1, EGLN2, EIF2AK1, EIF2B2, EIF2B3, EIF3H, EIF4A1, EIF4E3, EIF5A, EIF6, ELAVL2, ELOVL1, ELOVL2, ELOVL7, EMC3, ENTPD1, ENTPD3, ENTREP1, ERG28, FAABTP, FAH, FAIM2, FAR2, FBLN5, FGF1, FHIT, FKBP11, FKBP1A, FKBP3, FKBP8, FLCN, FNDC4, FOS, FOSL2, FUNDC1, FXYD6, GABARAPL1, GADD45B, GALT, GASK1B, GATD1, GC, GCOM1, GDAP1L1, GET1, GGH, GINS1, GINS4, GJB1, GK2, GLIPR2, GLT6D1, GLUL, GMPR2, GNAI1, GNAL, GNG10, GNL3L, GNPDA1, GOLPH3, GOSR2, GPAT4, GPD1L, GPX3, GPX7, GRAP2, GSTA4, GSTP1, GTF2A2, GTF2B, GULP1, GYG1, GYS2, H2AZ2, H2BC21, H4C16, HAAO, HAPLN1, HDAC1, HDDC3, HDGF, HEATR3, HEBP2, HES6, HMG20A, HMOX2, HNRNPA1, HNRNPDL, HPCAL1, HPCAL4, HPD, HPN, HPRT1, HPX, HRAS, HS6ST1, HSD17B10, HSD17B8, HSPA12A, HSPB1, HSPB2, HYI, IDH2, IDH3B, IER2, IFT38, IGFBP6, IGFBP7, IL11RA, IL17RA, IL1RN, ILK, IMP3, INPP5A, IP6K2, ISCA1, ISCU, ITGB5, ITM2C, ITPA, ITPK1, JKAMP, JOSD1, JTB, KCNE3, KCNJ1, KCTD21, KCTD4, KCTD9, KDELR3, KHDRBS3, KLHL20, LAMP5, LANCL2, LAPTM4A, LAT, LEPROT, LFNG, LGI3, LGMN, LHFPL6, LMBR1L, LPAR6, LRRC28, LRRC39, LRRTM3, LRTOMT, LSM4, LTAP1, LYRM1, MACROH2A1, MAF1, MAL, MAL2, MANF, MAOA, MAP2K3, MAPK11, MAT2B, MBD2, MCEE, MED20, MED27, MEST, MFF, MGARP, MGST1, MIEF2, MIMS2, MIOX, MKRN2, MMD2, MMP19, MMP3, MOB3B, MORN4, MRFAP1, MRM3, MRPL14, MRPL15, MRPL16, MRPL27, MRPL49, MRPL53, MRPS16, MRPS17, MRPS18B, MRPS22, MRPS33, MRRF, MRS2, MTARC2, MTCH1, MTFP1, MTFR1L, MTRES1, MVK, MXD1, MYL1, MYL11, MYL3, MYOG, NAA50, NAA60, NAB1, NABP2, NANS, NAPA, NARS1, NDRG4, NDUFA12, NDUFAF4, NDUFB2, NDUFB7, NDUFB8, NDUFB9, NDUFS3, NDUFS4, NDUFS8, NDUFV2, NELFCD, NFYB, NGEF, NICN1, NIPSNAP1, NKIRAS1, NME1, NMNAT1, NNMT, NOCT, NQO1, NQO2, NSA2, NSFL1C, NSG1, NSG2, NSMCE1, NSMF, NTPCR, NUBP1, NUCB1, NUDT13, NUDT15, NUDT16L1, NUDT21, NUDT5, NXPE3, NXT2, OFD1, OPN3, ORMDL2, ORMDL3, P3H2, P4HA2, PA2G4, PABIR1, PACSIN2, PAPSS2, PARP16, PCGF2, PCMTD2, PCP2, PDAP1, PDLIM4, PDXK, PDZD11, PEX11B, PEX11G, PFDN2, PGAM2, PGAM5, PGAP4, PGK1, PHB1, PHF5A, PHYHIP, PIGF, PIM2, PIN1, PISD, PLA2G12B, PLPP5, PNMA1, POLDIP2, POLE3, POLR1E, POLR2C, POLR2E, PPIB, PPIE, PPIL1, PPP1CC, PPP1R11, PPP4C, PQBP1, PRDX1, PRDX4, PRELP, PRIM2, PRKAB1, PRKAG1, PRMT1, PSEN2, PSMA8, PSMB1, PSMB3, PSMB4, PSMC3, PSMD6, PSMD8, PSMD9, PSME3, PTCD2, PTDSS2, PTEN, PTGS1, PTN, PTP4A1, PTPA, PXDN, PYCR1, QDPR, RAB11B, RAB1B, RAB21, RAB27A, RAB2B, RAB30, RAB31, RAB32, RAB38, RAB3B, RAB6B, RAB8A, RAB9B, RABGGTA, RAC1, RACK1, RAE1, RALA, RALB, RALY, RANGRF, RASSF1, RASSF4, RASSF5, RASSF7, RBM18, RBM45, RBM4B, RBM8A, RBPMS2, RCAN3, RCN1, RCN2, RCN3, REEP1, REEP5, RETREG2, RFC2, RGS5, RHOA, RHOG, RIDA, RILPL1, RILPL2, RIMKLA, RIT1, RMND5A, RNF166, RNF180, RNF185, RNF6, RNPS1, ROGDI, RPIA, RPL10, RPL18, RPL19, RPL26L1, RPL36, RPL3L, RPL5, RPL8, RPP21, RPS10, RPS15A, RPS16, RPS20, RPS23, RPS25, RPS6, RPS6KB2, RPUSD1, RRAS2, RRP7A, RTN1, SAE1, SAMM50, SAP18, SAR1A, SCAMP5, SCG5, SCN1B, SDC2, SDC4, SDF2, SDHA, SDR16C5, SDR39U1, SDR42E1, SEC11C, SEC14L2, SELENOT, SERTAD3, SET, SF3B6, SFXN1, SGK1, SGTA, SH3BP1, SHFL, SHPRH, SINHCAF, SKP2, SLC20A2, SLC22A5, SLC25A10, SLC25A22, SLC25A29, SLC25A34, SLC25A39, SLC25A51, SLC2A3, SLC35A4, SLC35C1, SLC35F6, SLC37A4, SLC39A3, SLC66A1, SLC66A3, SLC71A2, SMPX, SNAI1, SNAP25, SNAP29, SNIP1, SNRPA, SNRPB, SNRPD1, SNX10, SNX11, SNX5, SPCS3, SPG21, SPIN2B, SPOCK1, SPOP, SPRY1, SPRYD4, SRC, SRP14, SRSF10, SRSF3, SRSF5, SSBP1, ST3GAL6, ST6GALNAC2, STAR, STARD3NL, STEEP1, STMN4, STUB1, STX18, STX1A, STX4, STX5, STXBP6, SUPT4H1, SYP, SYS1, SYT16, TACO1, TAF1D, TAFA2, TAGLN, TAGLN2, TARDBP, TAX1BP3, TBC1D10B, TBL2, TCAP, TCEAL3, TCEANC2, TCIM, TCN2, TFPI2, TGFB1I1, TGIF2, THAP6, TIFA, TIMM10, TIMM17A, TIMP2, TLCD3A, TM2D2, TM4SF18, TM4SF4, TMA16, TMED2, TMEM100, TMEM106C, TMEM138, TMEM147, TMEM174, TMEM176B, TMEM220, TMEM267, TMEM268, TMEM38A, TMEM50A, TMEM53, TMEM59L, TMEM97, TMEM98, TMOD1, TNFAIP1, TNNC1, TNNI1, TOMM22, TOMM40L, TP53, TPD52, TPD52L2, TPM2, TPRG1L, TPT1, TRAM2, TRAPPC3, TRAPPC4, TRIB3, TRIM59, TSPAN31, TSPAN33, TSPAN8, TSR2, TTLL12, TUBB, TXN, TXN2, TXNL4A, TXNL4B, UBE2A, UBE2D2, UBE2G1, UBE2L3, UBE2M, UBTD2, UNC50, UNG, UPB1, UPRT, UQCC2, UQCRC1, UQCRH, UROD, USB1, USP24, USP30, VAPB, VBP1, VCF1, VDAC1, VMAC, VMP1, VPS25, VPS26B, VPS28, VPS36, VXN, WARS1, WBP2, WDR13, WDR45, WDR45B, WDR5B, WDR74, WDR77, WDR82, WDR83, WDR83OS, WIPI2, XXYLT1, YARS1, YKT6, YWHAH, YWHAQ, ZBTB14, ZBTB48, ZCCHC17, ZCCHC4, ZMAT2, ZMAT4, ZNF212, ZNF558, ZNF639, ZNF7, ZNF76, ZNF772, ZNF84, ZNHIT1, ZNRD2, ZSCAN21

Column: 1471-2164-13-31-S2.XLS-SupplementalTable2_914orthologu-Human_Gene_Id
Genes (859): ABHD12, ABHD14B, ABHD17A, ACADS, ACADSB, ACTG2, ACTR3, ADAT2, ADH5, AEBP1, AFAP1L1, AIFM2, AK6, ALDOA, ALDOC, ALKBH1, ANKRD1, ANKRD40, ANPEP, ANXA13, AP3S1, APH1A, APOD, ARF3, ARFIP2, ARFRP1, ARHGDIB, ARHGEF3, ARIH2, ARL2BP, ARPC5, ARPP19, ASB9, ATF1, ATF3, ATG4B, ATG5, ATP5IF1, ATP6V0C, ATP6V1D, ATRAID, AUH, AURKAIP1, AVPR1A, B3GALNT2, B4GALT3, B4GALT4, BAG1, BAG2, BANF1, BATF3, BCAP31, BCAT1, BCAT2, BCDIN3D, BCL7B, BCS1L, BECN1, BET1L, BIN3, BLOC1S1, BLVRA, BMP4, BOD1, BOLA1, BORCS5, BPGM, BRF2, BROX, BSCL2, BUD23, BUD31, C14orf119, C15orf40, C18orf32, C19orf12, C9, CA3, CA7, CABP2, CACNB3, CACYBP, CALB1, CALML4, CAMKV, CAPNS1, CAPZA1, CAPZB, CASP9, CASQ2, CAV3, CAVIN1, CCDC32, CCDC47, CCDC59, CCDC90B, CCN1, CCNA1, CCND3, CCNG2, CCNH, CCNI, CCNY, CCS, CD81, CD82, CDC34, CDC42SE1, CDIPT, CDKN1A, CDKN2D, CEP20, CEPT1, CETN2, CFAP20, CFAP300, CHAC2, CHMP2A, CHMP3, CHMP5, CHRDL1, CHST10, CIAO2A, CIAO2B, CIRBP, CKM, CLDN19, CLDN5, CLDND1, CLIC1, CLIP3, CLN8, CLTA, CMC2, CMKLR1, CNDP2, CNPY3, COLEC10, COMT, COPS6, COPS7A, COPS7B, COPZ1, COQ3, COQ4, COQ5, COX5A, COX6C, COXFA4, CPNE5, CPOX, CPSF4, CRAT, CRIP2, CRYAB, CSGALNACT1, CSRP1, CSRP3, CTNS, CTRB1, CTSL, CTSZ, CUL4A, CUTA, CXADR, CXCR6, CXXC5, CYB561D1, CYB5A, CYB5B, CYB5R1, CYGB, CYP1A1, CYRIB, D2HGDH, DAD1, DAZAP2, DBI, DBNL, DCAKD, DCPH1, DCPS, DCTD, DCTN3, DCTN5, DCUN1D4, DCXR, DDA1, DDAH1, DET1, DHCR24, DHH, DHPS, DIABLO, DNAJA3, DNAJA4, DNAJB6, DNAJC25, DNAJC7, DOK5, DPF1, DR1, DRG2, DUSP26, DYNC1LI1, DYNLL1, DYNLRB1, EDF1, EIF2AK1, EIF2B2, EIF2B3, EIF3H, EIF4A1, EIF4E, EIF4E3, EIF5A, ELAVL2, ELMOD3, ELOVL1, ELOVL2, ELOVL7, EMC3, ENTPD1, ENTPD3, ENTREP1, ERG28, FAABTP, FAH, FAIM2, FAM193B, FAR2, FBLN5, FGF1, FHIT, FKBP11, FKBP1A, FKBP3, FKBP8, FLCN, FNDC4, FOS, FOSL2, FUNDC1, FXYD6, GABARAPL1, GADD45B, GALT, GASK1B, GATD1, GC, GCOM1, GDAP1L1, GET1, GGH, GINS1, GINS4, GJB1, GK2, GLIPR2, GLT6D1, GLUL, GMPR2, GNAI1, GNAL, GNL3L, GNPDA1, GOLPH3, GOSR2, GPAT4, GPD1L, GPX3, GPX7, GRAP2, GSTA4, GSTP1, GTF2A2, GTF2B, GULP1, GYG1, GYS2, H2AZ2, H2BC21, HAAO, HAPLN1, HASPIN, HDAC1, HDDC3, HDGF, HEATR3, HEBP2, HES6, HMG20A, HMOX2, HNRNPA1, HNRNPDL, HPCAL1, HPCAL4, HPD, HPN, HPRT1, HPX, HRAS, HS6ST1, HSD17B10, HSD17B8, HSPA12A, HSPB1, HSPB2, HYI, IDH2, IDH3B, IER2, IFT38, IGFBP6, IGFBP7, IL11RA, IL17RA, IL1RN, ILK, IMP3, ING5, INPP5A, IP6K2, ISCA1, ISCU, ITGB1BP1, ITGB5, ITM2C, ITPA, ITPK1, JKAMP, JOSD1, JTB, KCNE3, KCNIP2, KCNJ1, KCNJ11, KCTD21, KCTD4, KCTD9, KDELR2, KDELR3, KHDRBS3, KHNYN, KLHL20, LAMP5, LAMTOR1, LANCL2, LAPTM4A, LAT, LEPROT, LFNG, LGI3, LGMN, LHFPL6, LMBR1L, LPAR6, LRRC28, LRRC39, LRRC51, LRRFIP2, LRRTM3, LSM4, LTAP1, LYRM1, MACROH2A1, MAF1, MAL, MAL2, MANF, MAOA, MAP2K3, MAPK11, MARCHF5, MAT2B, MBD2, MCEE, MED18, MED20, MED27, MEST, MFF, MGARP, MGST1, MIEF2, MIMS2, MINDY4, MIOX, MKRN2, MMD2, MMP19, MMP24OS, MMP3, MOB2, MOB3B, MORN4, MRFAP1, MRM3, MRPL14, MRPL15, MRPL16, MRPL21, MRPL27, MRPL49, MRPL53, MRPS16, MRPS18B, MRPS22, MRPS33, MRRF, MRS2, MSRA, MTARC2, MTCH1, MTFR1L, MTRES1, MVK, MXD1, MYL1, MYL11, MYL3, MYOG, NAA20, NAA50, NAA60, NAB1, NABP2, NANS, NAPA, NARS1, NDRG4, NDUFA12, NDUFAF4, NDUFB2, NDUFB7, NDUFB8, NDUFB9, NDUFS3, NDUFS4, NDUFS8, NDUFV2, NELFCD, NFYB, NGEF, NHP2, NICN1, NIPSNAP1, NKIRAS1, NME1-NME2, NMNAT1, NNMT, NOCT, NOL3, NQO1, NQO2, NSA2, NSFL1C, NSG1, NSG2, NSMCE1, NSMF, NTPCR, NUBP1, NUCB1, NUDT13, NUDT15, NUDT16L1, NUDT21, NUDT5, NXF1, NXPE3, NXT2, OFD1, OPN3, ORMDL2, ORMDL3, P3H2, P4HA2, PA2G4, PABIR1, PACRG, PACSIN2, PAPSS2, PARP16, PCLAF, PCMTD2, PCP2, PDAP1, PDLIM4, PDXK, PDZD11, PEX11B, PEX11G, PFDN2, PGAM2, PGAP4, PGK1, PHB1, PHF13, PHF5A, PHYHIP, PIGF, PIK3R3, PIM2, PIN1, PLA2G12B, PLPP5, PNMA1, POLDIP2, POLE3, POLR1E, POLR2C, POLR2E, PPIB, PPIE, PPIL1, PPP1CC, PPP1R11, PPP4C, PQBP1, PRDX1, PRDX4, PRELP, PRIM2, PRKAB1, PRKAG1, PRMT1, PSEN2, PSMA8, PSMB1, PSMB4, PSMC3, PSMD6, PSMD8, PSMD9, PSME3, PTCD2, PTDSS2, PTEN, PTGS1, PTN, PTP4A1, PTPA, PXDN, PXMP2, PYCR1, QDPR, RAB11B, RAB19, RAB1B, RAB21, RAB27A, RAB2B, RAB30, RAB31, RAB32, RAB38, RAB3B, RAB6B, RAB8A, RAB9B, RABGGTA, RAC1, RACK1, RAE1, RALA, RALB, RALY, RANBP3, RANGRF, RASSF1, RASSF4, RASSF7, RBM18, RBM45, RBM4B, RBPMS2, RCAN3, RCN1, RCN2, RCN3, RDH12, REEP1, REEP5, RETREG2, RFC2, RGS20, RGS5, RHOA, RHOG, RIC3, RIDA, RILPL1, RILPL2, RIMKLA, RIT1, RMND5A, RNF166, RNF180, RNF185, RNF6, RNPS1, ROGDI, RPIA, RPL10, RPL18, RPL19, RPL26L1, RPL36, RPL3L, RPL5, RPL7L1, RPL8, RPS10, RPS12, RPS15A, RPS16, RPS20, RPS23, RPS25, RPS6, RPS6KB2, RPUSD1, RRAS2, RRP7A, RTN1, SAE1, SAMM50, SAP18, SAR1A, SARS1, SCAMP5, SCG5, SCN1B, SDC2, SDC4, SDF2, SDHA, SDR16C5, SDR39U1, SDR42E1, SEC11C, SEC14L2, SELENOT, SERTAD3, SET, SF3B6, SFXN1, SGK1, SGTA, SH3BP1, SH3BP5, SHFL, SIGIRR, SINHCAF, SKP2, SLC20A2, SLC22A5, SLC25A10, SLC25A22, SLC25A29, SLC25A34, SLC25A39, SLC25A44, SLC25A51, SLC2A3, SLC35A4, SLC35C1, SLC35F6, SLC37A4, SLC39A3, SLC66A1, SLC66A3, SLC71A2, SMAGP, SMPX, SNAI1, SNAP25, SNAP29, SNIP1, SNRPA, SNRPB, SNRPD1, SNX10, SNX11, SNX5, SPCS3, SPG21, SPIN2B, SPOCK1, SPOP, SPRY1, SPRYD4, SQLE, SQOR, SRBD1, SRC, SRP14, SRSF10, SRSF3, SRSF5, SSBP1, ST3GAL6, ST6GALNAC2, STAR, STARD3NL, STEEP1, STMN4, STUB1, STX18, STX1A, STX4, STX5, STXBP6, SUPT4H1, SYP, TACO1, TAF1D, TAFA2, TAFA4, TAGLN, TAGLN2, TARDBP, TAX1BP3, TBC1D10B, TBL2, TCAIM, TCAP, TCEAL3, TCEANC2, TCIM, TCN2, TFPI2, TGFB1I1, TGIF2, THAP6, TIFA, TIMM10, TIMM17A, TIMP2, TLCD3A, TM2D2, TM4SF18, TM4SF4, TMA16, TMED2, TMEM100, TMEM106C, TMEM120B, TMEM138, TMEM147, TMEM174, TMEM176B, TMEM220, TMEM267, TMEM268, TMEM37, TMEM38A, TMEM50A, TMEM53, TMEM59L, TMEM97, TMEM98, TMOD1, TNFAIP1, TNNC1, TNNI1, TOM1, TOMM22, TOMM40L, TP53, TP53I11, TPD52, TPD52L2, TPM2, TPRG1L, TPT1, TRAM2, TRAPPC3, TRAPPC4, TRIB3, TRIM59, TSPAN17, TSPAN31, TSPAN33, TSPAN8, TSR2, TTC8, TTLL12, TUBB, TXN, TXN2, TXNL4A, TXNL4B, UBE2A, UBE2D2, UBE2G1, UBE2L3, UBE2M, UBTD2, UCK1, UNC50, UNG, UPB1, UPRT, UQCC2, UQCRC1, UQCRH, UROD, USB1, USP12, USP24, USP30, VAPB, VBP1, VCF1, VDAC1, VMAC, VMP1, VPS25, VPS26B, VPS28, VPS36, VXN, WARS1, WBP2, WDR13, WDR45, WDR45B, WDR5B, WDR74, WDR77, WDR82, WDR83, WDR83OS, WIPI2, XXYLT1, YARS1, YKT6, YPEL2, YWHAH, YWHAQ, ZBTB14, ZBTB48, ZCCHC17, ZCCHC4, ZFAND6, ZMAT2, ZMAT4, ZNF212, ZNF558, ZNF639, ZNF7, ZNF76, ZNF772, ZNF84, ZNHIT1, ZNRD2, ZSCAN21

Column: 1471-2164-13-31-S3.XLS-S3-Ensembl_Gene_Id
Caption: Inheritance In Man, http://www.ncbi.nlm.nih.gov/omim disease has been associated (see Table 9 and Additional file **3**)  Additional file 3Feline Genes Mapped to OMIM Diseases. This table contains a set of 104 feline cDNA sequences that were mapped to their corresponding human orthologs and the associated OMIM diseases. The first column indicates the cDNA identifier, the second column contains the ensembl human gene identifier for the orthologous human gene, and the third and fourth columns contain the OMIM disease identifier and the disease name respectively. Sequence Identifier (unique identifier for each non-redundant feline sequence). Human Gene Id (ensembl gene identifier of human ortholog). OMIM Identifier (OMIM id for a specific human disease). Disease Name (the name of the disease from the OMIM database)  Click here for file
Genes (99): ACADS, ACADSB, ALDOA, AUH, BCAT1, BCAT2, BCS1L, BMP4, BPGM, C9, CASQ2, CLDN19, CLN8, COMT, CRAT, CRYAB, CSRP3, CYB5A, D2HGDH, DAD1, DHCR24, DHH, EIF2B3, FAH, FBLN5, FLCN, GALT, GC, GJB1, GLUL, GPD1L, GYS2, HPD, HPRT1, HRAS, HSD17B10, HSPB1, IDH3B, IL1RN, ISCU, ITPA, KCNE3, KCNJ1, LFNG, LPAR6, LRRC51, MAL, MANF, MAOA, MCEE, MINDY4, MMP3, MRPS16, MRPS22, MVK, MYL3, NDUFAF4, NDUFS3, NDUFS4, NDUFS8, NDUFV2, NME1-NME2, NNMT, NQO1, NSMF, OFD1, PGAM2, PGK1, PHB1, PSEN2, PTEN, QDPR, RAB27A, RASSF1, REEP1, RGS5, RNF6, RPIA, RPL5, RRAS2, SCN1B, SDHA, SLC22A5, SLC25A22, SLC35C1, SNAP29, SPG21, SRC, STAR, TARDBP, TCAP, TCN2, TNNC1, TP53, TPM2, UBE2A, UNG, UPB1, UROD
